Paper: PMC8262062
Source: Rummagene, which extracts columns of genes from supplementary tables. Genes are given as human symbols even where the study used another organism, and not in the table's order.

Column: 40104_2021_Article_602.nxml--Gene
Caption: Analysis performed with two-way ANOVA (P < 0.0**5**)  Effects of genotype and substance delivered in ovo, and their interaction on gene expression and methylation signatures in spleen of Ross and GP chickensGenotypeCD72CXCR5NFATC1SYKCYR61NR4A3SERPING1TNFRSF14IKZF1KLHL6ANGPTL4
Genes (11): ANGPTL4, CCN1, CD72, CXCR5, IKZF1, KLHL6, NFATC1, NR4A3, SERPING1, SYK, TNFRSF14
